Gene lists read by software from the paper's tables and supplementary files (Rummagene). Names were converted to human gene symbols, whatever the organism studied; row order is not kept.

Genes (29): ATF3 CXCL16 CASP7 STAT5B RGS1 S1PR2 TLR7 BACH2 S1PR5 RGS16 CXCL10 APOBEC3B EGR2 S1PR1 SMAD4 SGPP1 TNF PTPRC JUN S1PR4 PRDM1 SPHK1 CASP14 PTEN FOS BCL6 S1PR3 BLNK EGR1
Column: leu2017275x3.docx-0-BATF3
Caption: Click here for additional data file

Genes (1013): USP3 TNKS2 DDX3X SLC22A1 HPRT1 CXCL10 DDR2 SUCO B4GALT6 SLIT2 LSP1 BRD8 SKP2 ARHGDIB PPP1R15A RBM6 AHCYL1 TMSB10 IGF2 HLA-DMA PITPNM1 CD44 TAF7 MINPP1 CDC20 DUSP1 CHST1 HSPD1 H3-3A MTHFD1 LBR KTN1 MYBL2 TSPAN7 SULT1C2 CDC37 CDH4 EIF4E2 EIF5 BPTF NR3C1 STAR ZBTB32 DUSP22 TRIB1 HLA-DQB1 CTNNA1 PTK2 WDR13 RPL18A SKP1 CNTNAP1 ETV5 VPS54 UBQLN2 RASA1 PCDH9 AP3D1 FEN1 RAPGEF2 CD46 HIVEP1 CPD POLE2 EIF3H OGDH TSNAX SLC7A11 BATF3 RAB5A NIBAN1 RNF114 EIF3C LRPAP1 PCBP2 EDF1 SPG7 NPDC1 ENTPD1 PCCB ATF3 SNX7 BIRC2 MSH2 ADAT1 AUH TACC3 CD70 H2BC12 H2BC5 F5 HLA-DQA1 FAM193A TERF2IP FKBP11 PPT1 PDCD6IP NXT1 MPG ENC1 SLC30A9 PCNT H2AC6 FEM1B FUT7 ANXA2 ADD1 SLC39A8 H2AC7 HMGCL BLNK CD164 RASSF1 RGS14 BATF PRKACB KIF4A PRKCSH VPS28 KCNH2 TP53 PPM1A MICU2 PLAAT4 IFRD2 RPL17 UNC13B ZBED5 GPR183 DUT FAM13B HLA-DRB1 FABP5 CD36 EPHX1 FCGR2A NSF CSTA CDK2 GLG1 PCNA LY75 CGGBP1 HEXIM1 IL11RA PDHB TPTE SHMT2 NCBP3 TRPC1 PDCD2 SRSF5 RNF13 RO60 SDCBP FGFR2 SLAMF1 HSPA9 ETNK1 DUSP5 MYL12B GAD2 NFKB2 BIRC3 SPAG9 EFNB2 HECA KLHDC2 ITM2C FBLN5 PLD3 TAF2 TSPAN31 TYRO3 GART LAG3 UBAP2 BHLHE40 ASIC1 DYRK1A PUM1 PSMD3 PTER DNM2 H2BC12L CTSB TSC2 MSX1 CES1 HAT1 TBCB SORD COL16A1 ACP1 EIF4G3 PTPN3 SREBF2 HSD17B11 AARS1 SIAH2 KCNMB1 MSH5 NPTN PMAIP1 SLC35A1 SPIB PRDX4 GRSF1 SSX3 LANCL2 EEF2 MYB PPM1B CYP1B1 GSTZ1 KDM6A EZH2 C1QBP NEK2 CAD RBM39 GNAS NET1 FEZ2 FYN SLC7A5 RXRA COPE PGAM1 ARAF SCAMP1 GCSH APPBP2 ZNF91 PNP AKAP8L NCBP1 PCP4 CSAG3 TLE5 TXNL4A IFI44 STK26 PSAT1 PIK3CA CDK9 PAIP1 FABP6 DHCR24 SURF1 PLEK USP20 ERBIN PNPLA6 MBD2 SLC5A3 CENPA MRPL3 CCNB2 QPRT MCRS1 SNX15 GOLGA7 PAPSS1 ECH1 H2BC9 PPP3CA RPS6KC1 LGALS2 COPS2 PLAC1 XRCC5 NFIL3 SYT1 H2AC13 HERC2 MCL1 MMP12 PDE4B C1GALT1 ARL1 CCNF WASF3 SINHCAF DDX17 PRKAR1A GHITM JUND SRSF11 UBE2S MSMO1 GIT2 RFC4 ZWINT ODF2 ATP8B1 ERG28 SDF4 HNRNPD SLC25A15 GEM RPL18 GTF2I BAG6 POLR3K MYD88 DCAF7 RPL14 NPC1 NBR1 BRD4 DPYSL2 KLHL2 KLHL20 KHDRBS3 GALT RALBP1 USP25 ATP1A1 PIAS1 PPP2CB BNIP2 ILF2 IL2RG DGCR6 DEGS1 COL6A3 TNKS CYB5R1 C5 FBN1 DHCR7 ATXN1 TRAF1 ZBTB18 GABPB1 FCGBP KPNA4 UPB1 GDI1 SARAF FOXK2 MLLT3 ANK3 CRTAP CRBN MKRN1 SMAD4 CDC5L PRKDC AKAP11 STK25 BAMBI GOLGA4 CSNK1E NFKBIA ACBD3 GNE MVP BRD7 ZFHX3 POLR2A RANBP9 CPSF6 NPM3 CDKN3 NDUFS3 CLK2 SH3GLB2 PILRB HSP90AB1 ITGB1BP1 UBE2G2 GADD45B CDC25B GNA13 ARPC1B STX16 CDKN1A MAP1LC3B CARS1 IFI27 H2AZ2 PPP3CB EPRS1 STOML2 XPOT RRAGA PTX3 ISG15 SNRPD3 KRIT1 PCM1 YWHAQ CDC45 MCM3 FGFR1 GGPS1 IK IL15RA PTP4A2 DHFR IFITM1 H2BC21 GPS1 PSIP1 CCNB1IP1 ARIH1 NCOA1 RGS1 DUSP14 ITGAV RPS6KA2 PUM2 HMGCS1 PPFIA1 ADAM10 SS18 GSTM2 PIP5K1B PKD2 NUP98 HPCAL1 RABL2B KLF6 MZF1 MAT2B PSME2 ZNF189 ALCAM MBTPS1 WBP11 CTTN CXCL9 SCPEP1 CLASRP IRAK1 RAB14 PSEN1 HILPDA IL21R ETS2 COL1A1 SIGIRR BACH1 HAGH RPA2 HMGB3 LHX2 NUTF2 CUL1 PIM2 STXBP1 MAP3K7 FARS2 NFKBIE WDR44 HSPA1A GLUL SLC2A3 HYAL1 RGS2 FASN RGS10 RRAS2 HEPH GTF2H5 TAF12 PPP2R5E STUB1 KLC1 ATXN10 CDC27 ACOT9 BUB1 TERF2 TANK PITPNB SLC29A1 SLC38A1 TRIP13 RC3H2 HSPE1 HDGF IL13RA1 HMMR ACSL5 METTL3 SRM TNF CA9 PIK3CD PTPRA SNN HNRNPDL PRKAA1 PRMT2 TP63 HCLS1 TUBA1A CYTH2 TCL1A VAMP8 DNAJC1 IPO5 PBX3 SPTAN1 INPP5D GSTM1 FCGR2B KMO RABGAP1 ZFAND6 ACACA CALM1 RTCA RAC2 BDH2 CALD1 BRD2 MGAT4B YWHAH INPP4A EXOC5 PRDM13 MS4A1 SEPTIN7 VEGFA RAPGEF1 SOX9 TUBB4A TSG101 B3GNT2 P4HA1 IGF2BP2 KAT6A RALB NCOR2 SLC35A2 MAP2K3 UBXN6 PGK1 UROD MTCH2 ZBTB11 NME1 OGA HBE1 ZMYM2 PKP4 UROS NME4 NRG2 PSG7 PRDM2 SSRP1 GATA3 IL12B SUPT4H1 UBE2A AKR1C1 SON GTF2B ZNF281 RAB4B TRMT11 TOP1 GABARAPL2 RAP2A PDGFRA SMS DNM1L MAN2A1 ARHGEF7 GBP1 EMP3 ATR CCNL1 STAM2 USP16 IL1R2 MCM3AP AP1S1 EEF1E1 QTRT1 PPP2R2A NOTCH2 POLA1 ASNS TNFRSF8 ZFAND5 OR7A5 SRPK2 ATP1B1 UBE3A MYOF RNF6 CYTH1 IGFBP2 SERPINF1 TFDP1 MARCKS ZFR TIMP1 IRF1 DUSP2 SGK1 GPX4 USP9X MSC VCP ROCK2 TNFAIP8 CIRBP PAICS TUBB EXT2 H2AC8 SAT1 SERINC3 FDPS CXCR4 PICALM IARS1 TNFSF4 TUBB4B CD37 UBE2V1 DDB2 RPP30 TMBIM6 MSRB2 E4F1 TIMM10B TUFM OXCT1 TENM1 ACYP2 PQBP1 CYCS F12 MTMR4 RAB6A FSCN1 ACTA2 JUNB PCMT1 PSMD4 DYNC1LI1 GABBR1 HLTF SOCS1 MX2 FOXO3 APEX2 ATF5 SCARB2 NINJ2 CCNG2 BASP1 TAX1BP1 RABIF HLA-DPB1 KCNJ2 DNAJB5 NASP RTN3 UBASH3A RYBP MAZ LAMC1 CEMIP2 PTPN12 PRPF3 RXRB SOD1 TGIF1 PIK3R2 PFDN5 MUTYH PFDN4 BCL2 PEX19 SRPRB ATP2B4 EIF2AK2 TNFSF9 BCL3 PRC1 BNIP3 ATP5MC1 TMEFF1 UXT NFATC3 COL15A1 CELF1 ROCK1 PRRC2A SLC4A2 IFRD1 IFI44L CREBL2 NFE2L2 RANGAP1 IRF4 RYK ALDOA ATP2B1 NDUFS4 GADD45A RAB8B UPF1 DGCR2 CDIPT F8A1 CDK11B PKN2 UGCG SEC62 CTSS TXNRD1 LUC7L3 FDXR RRM1 SLC75A1 CKS1B SLC11A1 RPS6KA3 MMD MTRR TLR7 CDC6 VPS26A JAK1 ZFP36L2 TAF10 TFEC IFITM2 CXCL11 ATRX HLA-DRA CR2 DNAJB6 VRK1 IL15 SH2D1A NAB1 ENTPD4 ACLY LIN7C TOR3A RNF139 RABGGTB EPHB6 KLRG1 DLK1 SEC24B PTEN GMFG ACYP1 PAFAH1B1 APOL1 H2AC18 KLF10 VDAC1 RAB33A PSMB8 SLCO4A1 DPP3 AICDA ABCC1 CTDSP2 RPS6KA1 ALDOC FGF13 HOXC6 SRRM2 H1-2 NMT2 CNOT3 CAV1 P2RY6 EML4 PLP2 TNFAIP6 CAT CORO1A TSPAN13 SAV1 TPRA1 NXF1 ATP1A3 PALM2AKAP2 TOLLIP PRPS2 NEDD9 BTBD2 PPP1R12A HLA-DMB SPARC PIN4 DCXR AURKA BAX UPF3A CSNK1G3 APOBEC3B CCL22 SIRT1 RORA CSNK2A2 MAP3K14 STK4 ABCG2 UBE2Q1 KDM3B AFF1 ORC4 LMO4 PAM IL32 HNRNPA1 CNOT8 ARID4B PNKP MARCHF6 NDFIP1 MAP4K1 EDN2 ITK SMARCD3 CSF2RB H1-10 TRIM44 HLA-DOB DGKI PELI1 KMT2A ITSN2 EXO1 DHRS2 OAS3 ALOX5AP PTTG1 DCK AKT1 PSAP DYNLT1 MAPK1 BCL6 AP3M2 APLP2 SCAND1 PLPP3 DUSP12 EPS15 GPS2 EBAG9 NQO2 TOB1 TSPOAP1 VIM ACSL1 TFPI PHLDA1 CHIC2 STAT3 NCK1 H3C1 UBP1 SLC16A7 OR2H2 CCDC6 DSTN TNS1 DNM1 PGLS DDX39B LDHA RIDA RPL36 SLBP CSRP2 ERCC1 PDK1 ARPC5 CSNK1G2 PRKAR2B UPF3B CENPE STAM ITGB2 SF1 SHROOM2 TFR2 MFHAS1 RTN1 EMP2 RANBP1 PNRC1 SLC2A4RG TPI1 ERGIC3 TRAM2 NOTCH4 SERPINA1 NOP53 KIF2C CCR7 ZNF212 MARCHF7 SLC6A4 ROBO1 SGPP1 ST8SIA4 PRRX1 TM9SF3 PSMG1 CD83 CAMLG MED13 CTBP1 KIF11 PI4KA ADA2 RAMP1 DUSP10 WASF1 HMG20B CD81 CASP1 MAP2K4 CCNI NIT2 CUTA CDKN1B FAM117A OAS2 IL2RA MRPL23 CHAF1A SHOC2 BCAP31 PIAS3 EXT1 RERE CHD3 SPAG7 ABCA1 PSMB2 PDLIM7 HK2 DHPS CASK PPP2R5C CIRSR BCAT1 HSPA6 OAT MOAP1 RAB35 RAD51AP1 DNAJB1 CNIH1 MCM2 SP2 PSMD1 MBNL1 ABCA4 ABL1 DMRT1 JARID2 WNT5A TAF4 BMI1 CUL3 BMAL1 DUSP4 SDF2L1 ZNF267 MICA MAPKAPK2 CRYZL1 NDEL1 EIF4ENIF1 WDR11 TTK IFI6 TRAPPC2 RIPK1 TRIM33 NOL3 CCL17 DVL1 YARS1 RHOH WNK1 BTG1 UBE2L6 EN1 S1PR1 TXN SLC2A5 SOS2 PLA2G2D RPP40 MGMT THAP12 LAMP2 HNRNPH2 NDUFV2 RNASEH2A ADAMDEC1
Column: leu2017275x2.xlsx-Table_S3-Unnamed_2
Caption: Click here for additional data file

Genes (125): CUL1 CCNL1 PPP2R5C USP16 ZBTB18 TRAPPC2 ZBED5 TAF7 RABGAP1 PUM2 PPM1B HMMR SRSF11 BPTF MBNL1 PRC1 CCNI TM9SF3 EIF4G3 NET1 FAM13B ARHGEF7 PUM1 SON ZBTB11 USP9X KDM6A SP2 GIT2 WDR11 ITSN2 ATP2B1 SEC62 ACBD3 APPBP2 PELI1 TERF2IP DYRK1A STAM PCM1 ATRX PSIP1 UPF3A ATXN10 RNF6 AKAP11 ADD1 CNOT8 PTEN GNA13 RC3H2 BCL6 SGPP1 UBP1 RERE PPP2R5E TSNAX TRIM33 TERF2 DCK CUL3 JAK1 UBE3A BNIP2 MICU2 KMT2A SMAD4 EBAG9 PTK2 RALBP1 SHOC2 KLHDC2 SIAH2 THAP12 PPP3CB DNM1L TACC3 RBM39 RBM6 PRPF3 KLF10 RRAS2 SOS2 NIBAN1 NEDD9 ARPC5 ERBIN PPP3CA SEC24B NFATC3 PRDM2 ROCK1 EPS15 CCNB2 HLTF ZNF91 ZFAND6 PCNT NR3C1 ARID4B TNKS DDX17 KIF11 TSPAN13 SIRT1 MAN2A1 H2AZ2 CDC5L TNFAIP8 RHOH BRD7 EXOC5 CENPE LBR ZMYM2 PPP1R12A ENTPD4 CGGBP1 ADAT1 MBD2 PTP4A2 CRBN OGA PRKAR1A CCNG2
Column: leu2017275x2.xlsx-Table_S5-Supplementary_Table_5-Genes_differentially_expressed_in_HRS_cells_and_concordantly_regulated_by_PI3-K_signalling
Caption: Click here for additional data file

Genes (58): DHCR7 CXCL9 CSRP2 SERPINF1 APOBEC3B TNS1 SH2D1A NPM3 EMP3 BATF3 TPI1 TNFRSF8 SPARC LGALS2 IFITM1 IFI6 IFITM2 ANXA2 HK2 RGS14 RPS6KA2 FKBP11 HSPE1 ATP5MC1 IL32 AP1S1 COL6A3 PLA2G2D F12 LAG3 IFRD2 CDKN1A CXCL10 SRPRB BATF SORD FSCN1 CCL22 PLP2 VEGFA PRDX4 MMP12 COL1A1 IL1R2 RAMP1 SERPINA1 CCL17 UBE2L6 ENC1 SLC11A1 CSTA FDXR UBASH3A CNTNAP1 NME4 ADAMDEC1 ZBTB32 SNN
Column: leu2017275x2.xlsx-Table_S5-Unnamed_3
Caption: Click here for additional data file

Genes (405): CREBL2 UBP1 RPS6KC1 CYB5R1 RNF13 VPS28 OAT MBD2 UBE3A CIRBP SEC62 CCNI KTN1 ARIH1 NQO2 FARS2 USP9X KAT6A PRC1 PRMT2 PRKAR1A CD81 DSTN RABGAP1 IK ACSL1 TNKS2 UBE2Q1 GRSF1 CAT ENTPD1 ROBO1 SGPP1 AKAP8L DNAJB6 CDC5L PRKAR2B MTRR RGS10 OGA BNIP2 PPP1R12A PMAIP1 RAP2A SKP1 SPG7 ZFAND6 ENTPD4 GNE GTF2B GTF2H5 H2AZ2 KIF2C PTK2 PUM2 EXT1 MED13 ATXN1 ABL1 FGF13 LBR SIRT1 APPBP2 EXOC5 PAFAH1B1 NSF GGPS1 PPP2R2A SIAH2 CYTH1 TRAPPC2 PFDN5 KLC1 DYRK1A PQBP1 CDK9 ATXN10 RAC2 EIF5 SPTAN1 H2BC5 NFE2L2 TOB1 HCLS1 ACBD3 PPFIA1 MOAP1 HECA MAPK1 TGIF1 GABARAPL2 ATP2B1 CTBP1 FAM13B TRIM33 THAP12 TAF12 PSAP TTK MFHAS1 CGGBP1 EIF4G3 MSRB2 RPL14 KPNA4 NR3C1 GPS1 EIF4ENIF1 CELF1 TAX1BP1 ERGIC3 STAM ACYP1 KIF4A TXNRD1 PFDN4 EFNB2 PDHB MARCKS AP3M2 COPE PCMT1 CHIC2 PPP2R5E ACP1 UGCG KDM6A ROCK2 RALBP1 GMFG DHPS GIT2 RAB14 PRDM2 DCK ZBTB11 ACOT9 RRAGA PKN2 RAPGEF1 CRBN SH3GLB2 PSIP1 MAP1LC3B SDF4 JAK1 EEF2 DCAF7 PTP4A2 DYNC1LI1 DEGS1 BRD7 EPS15 KLHL20 MAP2K4 SAV1 TAF2 SMAD4 STK25 CDKN3 HMMR RRAS2 ZFP36L2 TRAM2 STAM2 WDR11 FAM117A NAB1 BASP1 MINPP1 TSPAN13 TSNAX DNAJB1 PIAS1 ZBED5 CCNG2 LRPAP1 RASA1 ATRX STK4 PELI1 INPP4A MCL1 PRKAA1 SPAG9 NEK2 UROS SRSF11 KLHL2 RASSF1 MCRS1 PSMD4 BTG1 CENPA CCNL1 CDC37 SON TM9SF3 HMGCL SGK1 PPP2CB LIN7C ST8SIA4 TSG101 SINHCAF GOLGA4 BPTF CDC25B NUP98 PPP3CB KLF10 CDC20 PTTG1 SLC5A3 GOLGA7 H1-2 EXT2 USP25 NFATC3 PCBP2 SLC35A1 ORC4 PLPP3 PNRC1 AURKA CDC27 PDCD2 SCAND1 CIRSR ARPC5 RBM6 GSTZ1 BAG6 RNF139 LMO4 EDF1 KIF11 ODF2 BCL6 ITSN2 RBM39 SCAMP1 GNA13 PTEN KLHDC2 CTDSP2 HERC2 MCM3AP PPM1B SS18 DUSP10 PILRB RPL18 ZNF281 COPS2 TACC3 IFRD1 RAB5A SLC30A9 ERBIN NEDD9 CSNK1G3 CRTAP PUM1 TAF10 RHOH SCPEP1 PPM1A RC3H2 STX16 GTF2I BUB1 WBP11 ROCK1 AKAP11 SHOC2 CNOT8 ADAT1 TNFAIP8 TANK EIF3H ARL1 KRIT1 PI4KA RO60 PIP5K1B USP16 UPF3B NBR1 PCCB PAIP1 WDR44 ACYP2 EBAG9 GLUL HMGB3 TSC2 NDUFV2 PNKP NCK1 PSEN1 ZNF267 TERF2IP GABPB1 ARHGEF7 PIK3CA RNF6 VPS26A ZNF91 MYL12B C5 PCM1 TXNL4A FEZ2 CSNK2A2 SAT1 RAB6A APLP2 RERE SP2 USP3 SURF1 HLTF LAMP2 TBCB NIBAN1 TRIB1 H2BC9 NCOA1 TERF2 FYN RIPK1 RAB8B HMG20B RPS6KA3 MAP3K7 BACH1 ARID4B CCNB2 ADD1 HSD17B11 DUSP12 PICALM PRRX1 RPP40 PTER ADAM10 CPSF6 KDM3B RABGGTB CUL3 MAN2A1 MGMT DNM1L FEM1B TOP1 LANCL2 DDX3X PDCD6IP SOS2 TRIM44 MKRN1 SEC24B DDX17 UPF3A CUL1 TAF7 ATR CDKN1B CRYZL1 DCXR SRPK2 CTSB ETNK1 PIK3CD NET1 GPS2 CYTH2 VCP CD46 MAT2B NOP53 TNKS CD164 CENPE PPP3CA MBTPS1 STUB1 PRKACB PAPSS1 RANBP9 ZNF189 SDCBP CCNB1IP1 UBE2S RABIF PTPN12 ZFR B3GNT2 CKS1B ALCAM MBNL1 PPP2R5C ZMYM2 SUPT4H1
Column: leu2017275x2.xlsx-Table_S6-Supplementary_Table_6_Genes_down-regulated_in_EBV-negative_HRS_cells_and_by_PI3-K_signalling
Caption: Click here for additional data file

Genes (415): LAMP2 DYNC1LI1 PGLS INPP4A TBCB ZFP36L2 RNF114 PTK2 SEC62 CREBL2 ZFAND6 NCK1 AKAP8L USP3 ENTPD1 PUM1 STK25 CRTAP RANBP9 GNE AURKA CELF1 ACYP1 MBTPS1 LMO4 PCBP2 ITSN2 OGA PIK3CD DNAJB6 MAP2K4 RBM6 PRKAA1 TSC2 PCMT1 PKD2 RERE CNOT8 ARIH1 MAPK1 PCCB RAB5A SKP1 PMAIP1 ACBD3 MCL1 BAG6 VPS54 RBM39 SERINC3 TNKS TTK CTBP1 FEM1B CD164 EIF3H SRPK2 IFRD1 SURF1 PDHB ATP2B1 FGFR1 GABARAPL2 SEC24B PUM2 EIF4G3 GPS2 PTP4A2 FEZ2 EML4 RGS1 RNF139 RPL14 PSAP APLP2 CD46 HMMR SDF4 PDE4B ZNF91 PRDM2 ERBIN PIN4 MKRN1 UBE2A NFE2L2 PPM1B UXT PRKACB BNIP2 SCPEP1 RGS10 TAX1BP1 STK4 H2BC9 WBP11 GTF2B PRRX1 ZFAND5 NDUFS4 APPBP2 CD81 NEK2 MTRR ARPC5 CCNI SLC35A1 SPTAN1 TRAPPC2 STAM MBNL1 ROCK2 WDR11 CDC37 TGIF1 DCAF7 COPS2 ST8SIA4 HERC2 EXOC5 DSTN GRSF1 TXNL4A ACSL1 RASA1 KIF2C PPFIA1 NR3C1 ATXN10 RAC2 ODF2 DCK PILRB RPL18 UBP1 B3GNT2 NDFIP1 UBXN6 BUB1 ARID4B FAM193A TAF12 SH3GLB2 TSG101 CNOT3 ACP1 PSIP1 FAM13B PEX19 DUSP12 HLTF RAB6A USP16 MFHAS1 RNF13 RABIF KLHDC2 DYRK1A RAB14 ZNF189 SIAH2 PIP5K1B SS18 SMAD4 RO60 ATXN1 PIAS1 SLC30A9 SRSF5 CTDSP2 USP9X HECA EFNB2 DNM1L BRD4 UBE3A MED13 NIBAN1 USP25 CDC25B PNRC1 MAT2B GOLGA4 KRIT1 STUB1 ACOT9 CDKN1B MCRS1 ZFR CTSB COPE CCNL1 BASP1 GLUL CENPA MAN2A1 TSPAN13 NAB1 MGMT H2BC5 UPF3A H2AZ2 NCOA1 RRAGA FYN BAMBI DCXR GABPB1 VPS26A RC3H2 TRIM33 LIN7C SF1 PRMT2 CDC27 ERGIC3 ZMYM2 NUP98 PLPP3 DNAJB1 PDCD2 RPP40 PPP3CA PRKAR2B RIPK1 OAT RHOH ROCK1 EDF1 RAPGEF1 PNKP CDKN3 PTEN CHIC2 TOP1 KIF4A LRPAP1 RAP2A NFATC3 HMGCL CYTH2 PSMD4 STAM2 SPG7 DDX17 PIK3CA RABGGTB PDCD6IP ZNF281 PFDN4 MAP3K7 FAM117A RPS6KA3 CCNG2 CCNB2 GSTZ1 CKS1B NXF1 TAF7 ETNK1 GPS1 UGCG PPP2R5E TERF2IP TANK EIF4ENIF1 PPP3CB PPP2R2A CYB5R1 CSNK2A2 PCM1 DHPS JAK1 RASSF1 PRC1 FARS2 UPF3B PAFAH1B1 SRSF11 MARCKS CAT GOLGA7 RALBP1 UBE2Q1 CUL1 BPTF SOS2 SGPP1 ADD1 MOAP1 PI4KA TOB1 KPNA4 HSD17B11 THAP12 CYTH1 BCL6 ZBTB11 MSRB2 CUL3 RABGAP1 H1-10 TAF10 NFKB2 PPP1R12A NSF CDC5L STX16 ATR PTPN12 NMT2 EPS15 RRAS2 PAPSS1 TRAM2 PPM1A GPX4 MYL12B KLF10 PQBP1 EIF5 NDUFV2 SP2 GNA13 AKAP11 SCAND1 CCNF BACH1 PSEN1 BRD7 CPSF6 PTER ACYP2 ADAM10 KDM6A RAB8B NET1 ORC4 SHOC2 EBAG9 NOP53 SAV1 ADAT1 PTTG1 HCLS1 CIRSR VPS28 TNFAIP8 SINHCAF GTF2I TM9SF3 GGPS1 RNF6 PICALM KLC1 GTF2H5 SIRT1 SPAG9 SDCBP SAT1 UROS KLHL2 PFDN5 ENTPD4 RPS6KC1 PRKAR1A C5 KDM3B ARHGEF7 TACC3 SCAMP1 TXNRD1 SGK1 CRBN TERF2 PELI1 TNKS2 ZBED5 LBR PPP2R5C CENPE CGGBP1 PAIP1 SON WDR44 CASK TSNAX CIRBP NBR1 GMFG NQO2 KLHL20 HMG20B CDK9 MAP1LC3B LANCL2 KAT6A PKN2 BTG1 GIT2 NEDD9 DDX3X MBD2 CSNK1G3 PPP2CB KIF11 CDC20 UBE2S CRYZL1 TAF2 EEF2 IK ATRX ARL1 SUPT4H1
Column: leu2017275x2.xlsx-Table_S7-Supplementary_Table_7_Genes_down-regulated_in_EBV-positive_HRS_cells_and_by_PI3-K_signalling
Caption: Click here for additional data file

Genes (94): CCL17 RGS14 F12 SLC38A1 TNS1 ATP1B1 LGALS2 FDXR SLC39A8 IRAK1 SLC22A1 UPB1 FUT7 LHX2 EIF3C IL1R2 GAD2 ZBTB32 FGFR2 APOL1 IFITM1 HEPH GBP1 INPP5D DMRT1 GABBR1 TNFRSF8 SLC6A4 CDKN1A DPYSL2 CARS1 CDH4 SPIB SSX3 F5 NME4 YWHAH BATF3 HK2 KCNMB1 CD36 IFI6 SORD GNAS SOCS1 IL21R PLP2 PLAC1 PIK3R2 TSPAN7 ENC1 MAZ SLC7A11 RIDA RPS6KA2 WNT5A CALD1 SERPINA1 CXCL10 COL1A1 NOTCH4 ATF5 BCAT1 EMP3 OR2H2 OAS3 COL16A1 DLK1 CCL22 EIF2AK2 CA9 MMP12 RXRA P4HA1 PSME2 FABP6 NASP COL6A3 DHCR7 DDR2 PSG7 KCNH2 ABCG2 LAG3 FCGR2A PRDM13 BATF COL15A1 TFR2 GATA3 SULT1C2 SLC11A1 CXCL9 HNRNPD
Column: leu2017275x2.xlsx-Table_S8-Supplementary_Table_8_Genes_up-regulated_in_EBV-negative_HRS_cells_and_by_PI3-K_signalling
Caption: Click here for additional data file

Genes (100): CARS1 VEGFA DLK1 MAZ CAD CXCL10 APOBEC3B SULT1C2 EDN2 UPB1 DDR2 IL1R2 SOCS1 SRPRB HEPH ABCG2 FASN PIK3R2 CHST1 DPYSL2 HK2 SLC39A8 TNS1 P2RY6 RXRA PLP2 PTX3 FUT7 SORD FDXR LHX2 SLC7A11 EMP2 COL6A3 CXCL9 PSME2 CDH4 EMP3 P4HA1 CALD1 ATF5 APEX2 IRAK1 IFI6 COL16A1 KCNH2 RGS14 BATF F12 APOL1 SLC22A1 NME4 SLCO4A1 FABP6 TNFRSF8 SERPINA1 BCAT1 HNRNPD SLC11A1 GABBR1 ZBTB32 GATA3 SLC16A7 OR2H2 COL1A1 UNC13B ATP1B1 YARS1 TFR2 IFITM1 EIF2AK2 BATF3 IL21R ENC1 RIDA FCGR2A DNAJB5 MMP12 COL15A1 PRDM13 SLC38A1 SSX3 EIF3C NASP DGKI YWHAH TSPAN7 FGFR2 DHCR7 RPS6KA2 LGALS2 CDKN1A F5 ITGB2 CCL17 CD36 CCL22 GBP1 KCNMB1 CA9
Column: leu2017275x2.xlsx-Table_S9-Supplementary_Table_9_Genes_up-regulated_in_EBV-positive_HRS_cells_and_by_PI3-K_signalling
Caption: Click here for additional data file

Genes (872): ATPAF2 MCM9 VPS37B ZNF317 EHF FOXB1 MAPKAP1 FZD7 ATP2A3 ADGRG5 FCRL3 DAPL1 TTLL6 CYP4V2 PLPPR1 TMEM67 FUBP3 SPATA20 CDIPT RARG KRT40 COL12A1 SLC26A9 ZCCHC12 BCAT1 SNRPE NLRC3 RPS6KA2 ATAD2B SPDYA CERK PDZD9 SNX22 ZNF800 LIG1 PRH2 HTR1B HSPA4 MYBPC1 ACOT8 GYS1 RNF213 HNF1A TFDP1 LDB1 DPY19L4 DHCR24 EDN3 PLCXD1 AGBL5 ZNF169 ABCB9 ERGIC2 RASL11A DMRTC2 SERPINB13 ATG9B UBE2Q2 PCGF2 HOXB5 HIC2 EEFSEC VASH2 CKM AMELX ZNF483 PPP3R2 RRP1 SUGP1 NEDD9 DMAC1 AFAP1 PTPN7 CLEC4M CACNB2 FAM185A ANGPTL6 PM20D1 ZNF710 NKX2-4 MFNG ARL13A IL7 MRAP2 SPATA33 SDR9C7 GPC1 PLAAT3 TRIM27 SEPTIN12 MED12L SCG3 PDE9A HOMER2 TMEM145 OR2AG1 MAML3 ALG2 EPHA10 FHL1 CEP126 LCE1A RBP5 THRB SCGB3A1 SLC37A3 CYP27A1 ITIH2 EPAS1 DAPK1 TMPRSS5 PAQR9 CYB561 RNFT2 ACTA1 ACTRT2 LTBP4 FIBP ACE ASB13 NOS1 CAMK1D GPR143 AMHR2 KRTAP19-4 PAK4 LHPP ZNF512 RABEP2 SH2D1B AMPH ITM2C TTLL1 CD244 HNF4A PDSS2 DYDC1 TTL SLC22A6 DNM1 BORCS6 NR4A1 ZSWIM7 B9D1 MPHOSPH6 VWA5B2 ZNF408 CASP10 ZFP36L2 PPARA KRT26 SLC5A4 EIF4EBP2 BATF3 IGSF22 KCNMB2 PC ADORA1 PRX NFIB SLC34A3 PAK6 CAMKK1 TMEM80 EVX2 SLC22A8 ALOXE3 MECR DHRS1 RPL14 SLC6A11 LZTS3 EFCC1 FAR2 VGLL2 PHACTR3 TMEM201 RGS3 TTC28 FHIP2B CAV3 TMEM143 BMPR2 SFTPB FOXP4 SFXN5 REEP2 SAXO4 ACADSB SGK2 DKKL1 MYCN KIF5A MAPK8IP2 TMEM237 AGFG1 TMC3 PEX19 CD99L2 SNN AMOTL1 ZNF333 TM7SF2 LANCL2 DIO3 COL5A2 NPIPB6 ADI1 PIP4K2B STOX1 GAB1 DBN1 TST GALNT6 LUC7L PITPNM3 CFAP57 TSPAN7 LGALS8 CFAP263 AFDN CXCL16 HTR5A WNT8B TMOD2 ITGA6 DENND5B PTPRN NAA60 ANK1 COX4I2 IGF1R CYP46A1 PLD3 CEP250 RAB37 DYSF CRYAB NANOS1 FOXC2 UNG IL5 GRM1 CD2 MMP13 GM2A ADD2 OR10J1 SERTAD4 CRISPLD1 DENND5A ARHGEF15 MAK OSBPL1A TENM4 SAMD15 PAQR4 NCOA5 REM2 USP35 FCN2 ATL1 GNG7 CEACAM1 EDARADD SEPTIN9 TSPAN9 FAM193A UCK1 SOCS2 ASF1B DAPP1 SMARCA4 DAGLB CELF6 SYT9 FAM181B CYB561A3 SLC4A4 ACTA2 LRRC14B EHD2 KCNK10 PHPT1 MCM2 H1-0 FRAT1 CALD1 C11orf65 ASPHD1 C20orf204 CALCOCO1 MED14 ADGRD1 HOXB13 TPCN2 FGFR2 RPL15 MAPRE2 CFAP184 SLC7A2 MAP3K13 PROX2 ACTL8 SLC39A8 VPS36 DLG5 ADGRD2 NT5M MYT1L CLN8 ZFYVE27 TCF7L2 ACOX1 PTPRD PGM5 TMX3 HOOK2 ANKRD46 GNMT IL23A GSG1 NINL RCBTB2 GANC LMNA HSD11B1 C5 CRLF2 BCL7A ZC3H7B HAUS3 SRSF7 RBM20 NTN5 LIMS2 TACC2 PTTG1IP SMAD2 OSGEPL1 HPN TCFL5 GPR88 CRH MXRA7 EBF4 SF1 AKR7A2 SH3KBP1 DPF1 PLAC8 MEGF8 SLC29A4 ZFAT SLCO3A1 PTPRA UBASH3B OGN BRF1 TCF7 SLC6A13 ARHGEF16 GYPA ASCL1 MSL3 TVP23A CAMTA1 NEUROG2 MAGED1 ARL4C KCNE1 GALNT10 NKX3-1 TP53 P2RX5 KLHL42 NDRG3 OGFOD2 SYNJ2 FLOT2 IL17REL CPSF1 CDK16 C5AR1 MSTN HDAC4 MUC1 DMXL1 FKBP9 ATXN10 AKIP1 GUCY1A2 TMEM121 MCM5 PLEK2 KRT13 ACSF2 RIBC1 ZNF529 NTN1 RASA3 SYCP2L CAMK2N1 C6orf15 CATSPERE CCDC136 BICD2 ZNF134 JPH3 CFAP210 OPTC MAF1 RYR2 TRAF3IP2 ZNF549 LRTOMT N4BP2L1 ERBB4 NODAL C1QTNF1 SLC17A9 ATXN3 PLG STRADA DYNC2LI1 PIK3CG DUSP9 HDAC5 LXN HYAL3 AASDHPPT EHMT2 ENTREP2 LDLRAD3 FTCD MLPH IL12RB2 SERINC1 ADAM12 C12orf42 SLC16A4 NTRK3 NSD1 SCN11A SHANK2 SLC5A1 TLE3 RGS6 PRRX2 KAZN CEMIP GATA4 GNG12 ZNF577 KHK SOBP ROBO4 VAT1 DKK1 AVPR1A OPRK1 IFT81 MSLN FETUB PHLDA3 PSG11 MCF2L2 SERPINF1 SLC39A3 MYH11 APBB2 BCL11B PKIB EFNA3 GSX2 BGN SPRED3 PIP5K1B PCSK1N SGTA KCNV2 KIR2DL1 MYH8 PGCKA1 SLC44A1 PACS2 SPACA9 TM9SF1 PLEKHB1 C6orf89 ESR1 ZFYVE21 EFCAB13 TNS1 CHMP6 PHC3 CLTCL1 EBF2 OR1A2 HBQ1 ARSI AKT2 ARL1 OSTN ATP6V1C1 TSACC NLRX1 KIF9 PML SH3YL1 BACH2 RGS21 CTBP2 GGN RNASE12 PTPN21 PTPA GALK1 SH3GL1 CSF2RB PLEKHA1 CEP85L SAMD7 RFTN1 FGD1 OTOP3 GORASP1 ADAMTS7 SMCR8 PRELP TMED3 CDKL3 TPSD1 LRRTM3 TNFRSF1B ACAT1 TRADD SARS2 OGFOD3 GMPR EML2 TMEM200A ZMIZ2 HTT PACSIN3 MEGF9 ZNF550 COPB1 SPMIP6 TFAP2A BPHL PLXNB3 SNX32 RELL1 COL1A2 FAM110C DST AMBP SPANXD SCN10A ZIC4 NHERF2 MCCC1 TMC7 NFIX CNN2 SLC6A19 RUBCNL COMMD4 SLC12A7 LARP4 SEMA3G SPATA13 DNAJB7 KATNB1 THBS3 TMEM86A TACC3 PAG1 BCAP29 ATG16L2 SLC5A5 SNCAIP DHRS12 MAPT FBXO15 PLEKHA8 PDPR TCEA2 KIAA0513 JAM2 FRMD8 IZUMO4 TBC1D22B MAP1S CRK FBXL13 HEYL ZNF618 AP2M1 CCDC7 ACY3 MBP ANGPT2 SMC1A GLIPR2 CCDC60 RGL3 B4GALNT4 SPANXN2 CD46 GRAMD4 INPP4A ZDHHC19 LRBA RBM8A WNT11 KLHL22 DGCR6L PNPLA7 ACOT9 PRKAR2B SLC25A2 LIN9 HAPLN2 NOTCH1 IFT54 BLTP2 LVRN HS2ST1 TLN2 TCEA3 RBPJ SV2C RER1 LRRC27 CARF ABHD8 ZFP41 C1QL4 KCNA6 GNAL GSG1L S1PR1 ATP6V0D2 RARRES1 DCDC2 FBXL2 ARHGEF12 FHIP1B RTL3 ANKS3 PTPRN2 ROGDI KCNIP2 CLDN14 ANKRA2 PCDHA11 WIPI2 TERT NRL PGAM2 CAPN3 AK9 TNNC2 IL17RA FOXP1 PCDHA4 HTRA4 CFAP251 LRTM1 POLL PPP1R12B HS3ST1 NAT16 ARHGEF11 DPY19L3 FBXO44 DET1 MYO5B GNA14 SOST DDAH1 IFT38 RHBG CDK6 COCH RPP25 ALDH18A1 CROT SRGAP3 ACAD10 LSAMP IL12RB1 GATM SHOC1 RTL5 CPNE4 BRINP2 TMEM270 IL23R TTYH1 AMN PCP2 SLC49A3 SP7 MRTFA TTC9B SLC26A1 TG ABHD4 CUX1 ARMH3 SMG6 PIN4 SMARCD3 CD1E CABP4 TMEM44 ATP11A CIMAP1B LGMN FBXO9 ZNF282 RNASEH2C DHFR B3GNT5 STAT5B G3BP2 GLIS3 HSF4 ARMC1 MAP2K6 ADAMTS10 PRRC2B ABCA3 AGPAT5 NAAA MVK AICDA SUB1 MIB1 CARNS1 OR4D9 HPX NT5DC2 RBFOX2 COPS7A CRADD CLPSL2 ZNF672 SPATA31E1 CIAO3 PLPBP ZNF213 TRPM2 KLK6 NAA40 ARHGAP29 ASPSCR1 A4GALT RPS6KA6 REX1BD HOMER3 VWA1 PRAM1 SMR3A ERC1 LDHAL6A TRO LDAH NRGN SPATA2L SNX33 PIK3C2G GLI3 SNAP29 CBR1 FGF13 KPTN SLC1A6 OR10H2 GCKR ZAP70 SLC25A42 RBFOX1 LPL PTPRB GPR171 ANKRD9 CUL5 SHISA5 PXN HMCES AGTRAP MYO3B MTR TCF25 SHE RIPOR2 SAMD5 ZNF536 CYP8B1 PNPLA2 VN1R1 CD33 CHIC1 PKP3 SH3GL3 PCDHB2 TMCC2 TSPAN8 PCDHGA6 MOS ACOXL GZMH RUNX3 IL22RA2 OR2H1 STAC3 RREB1 MASP2 RHBDF1 BHLHE41 PGS1 BCKDHA ATP13A2 AP2B1 SCTR CCM2 PLPPR3 DNAJC5G HRH4 HERC1 DTNB DPEP1 CHST13 PRMT2 RAB40B FBXL19 RFTN2 CC2D2A RICTOR NRN1L SLC9A1 H2BC17 HDAC7 ABL1 OLA1 ZNF445 RHOB FAHD2B VAMP1 BNC2 GALNTL6 CACNA2D3 DNMT3B FHL3 ATP9B CADM3 CD44 AWAT1 GFUS PODXL GDPD2 HLA-DPB1 PDZD2 IL11RA COL6A1 NARF STX6 IRGQ
Column: leu2017275x2.xlsx-Table_S11a-Unnamed_5
Caption: Click here for additional data file

Genes (981): PTPN2 CWH43 ICAM1 CSRNP1 PANK3 DEPDC1B PHTF1 POLR3G PRP4K TSLIG1 BLZF1 MMP19 TNRC6A ARL2 TM2D3 RARA TMEM87A MMP7 CCNB1IP1 CA2 VEZT CDC42 STK4 IL1RAP OSTM1 PSMB8 LIG4 CHM BTG2 MTF2 EMP1 BPNT1 CCDC186 WDR48 RPS6KC1 CDH13 JMJD1C TRIM69 CSTA MBNL2 XAGE5 DCN CHI3L2 AEBP2 BMAL1 ELL2 SPATA9 OR52I1 EGR2 ZNF614 MIS18BP1 TGFB3 RELN NUSAP1 DUSP1 SESN2 TXK FGF10 PKIG ZMIZ1 SCYL2 SLC12A3 AFAP1L1 SLC36A4 VPS37C SLC7A11 RUFY3 C3AR1 HIGD1A PTPN3 SERPINB8 AIRIM PRDM1 LETM2 INTS6 AVL9 RAPGEF6 BBS10 CEP72 ZNF283 ENDOU NKG7 ST8SIA4 HSF2 XTBD1 MCTS1 OR4C6 MS4A6A PTER MADCAM1 FILIP1 SLC1A4 TJAP1 ZBED4 DDX20 POU3F1 BOLL TRAF4 RP2 ZNF75A CCN4 GLS OR1L3 SNX22 CCL4L2 PCBD2 PCDH17 CLEC4M IL6ST CELSR1 MFAP5 RBM24 RGL1 METTL27 MBTPS2 WIPI1 ISOC1 OR3A2 EOMES MAD2L1 CFAP61 APOBEC3F S1PR3 ARRDC3 ZFR2 MITD1 INHBE ZNF85 MICAL2 CHAC2 DAAM1 PLCL2 FAS GUCY1A1 IRAK2 TINAGL1 MTM1 SPART BCL2A1 WT1 RIOK3 FOXP1 PLD1 SLITRK6 KHDC3L CD274 ZFP36L1 NT5DC1 TRIM44 ADARB1 APOL4 DNAJC10 RGS13 RORB SMO ZFP36 PHF20L1 MC2R YIPF4 UNC13B ZNF25 POLR3A CLIP1 ADCY10 SOCS5 MAP3K1 CCDC122 WDR47 OAS2 RAP2B ERCC4 DHX58 IER5 BLTP3A PLEKHS1 OSBPL5 KLHL8 ITGAL ITPRID2 THAP8 ATP6V1C1 SLC3A1 RASIP1 SOS2 SCRT2 ENTPD1 ENPP3 FKBP7 RGS9BP NAMPT VAMP4 ASAH2B ZIC3 CD5L OAS1 BMP4 TAOK3 TNFAIP6 FCRL6 GKN1 STAM2 PIGA P2RY8 MYH15 KLK2 DOCK5 RP1 RAB39A C5orf34 BAIAP2 SLC39A9 PSAT1 PPM1D APH1A TLR3 SDC2 CDH17 RPS6KA5 PDE4B KCNB1 TENM2 PI15 GBP2 TMCO1 NOD2 KIF21A LACC1 MARVELD2 GAL TNFSF9 CKAP2 GALNT15 PPARG KMT5B GPD1L TM4SF1 FOS RBBP5 CAST H2AC1 UBXN8 TFEC OSR2 SPAG1 FGFBP3 MCTP1 ZNF558 ZNF250 C1orf56 CPED1 SPTLC1 IDO1 KLRD1 ZBTB32 KCNN2 KHDRBS3 SMARCE1 CREM LURAP1 CLEC2B TSPAN14 TSPAN2 TRPV3 MZT1 CRACD CXorf38 ZNF675 YBEY SAMD9L SSX2IP ORC4 GNPNAT1 NHLRC3 CEP120 LAMP2 FUT1 CHRND STK38L KCNH2 CCNYL1 PRKD3 HS2ST1 CPEB4 SHBG RAPGEF5 TBX21 ANXA8 WNT5A CNOT7 ETV5 CASP14 IRX5 MLPH TUBB4B AGTR1 SOWAHB CTH MAX FST ACER3 PMM2 SLC43A3 PJA1 SASH1 RPP40 RBM34 ULBP1 YAF2 KANK4 CREBRF GATB SMIM2 CD80 GLI2 TMED6 ADAM12 ANKRD49 HBD UPP1 GBP3 CCDC82 SLC25A12 FAM78B PROSER1 EHD1 PTPRG TNFRSF21 AGA E2F8 MIA2 TRDMT1 ART3 TAF13 SPAG6 TMPRSS11B SLC43A2 SLAMF1 SPDYE2B DDIT3 TPRKB EXOC8 PRRX1 TP53INP1 DHRS3 CPEB2 CCL3 AOC3 TNFRSF9 DDIT4 AP1S3 MYLIP AGK MAOA HSPD1 HPS3 RAB9B ACVR1C SLC16A7 APOBEC3H ITGAX ERI2 FAM3C SCN2B ZBTB43 PTEN IQGAP2 ULBP2 SEC24A STX12 PIWIL2 XIRP1 NKAIN2 DCAF4L1 NECAP1 AKR1B15 XRCC4 DOCK8 KRTAP26-1 STRN3 RTL9 WDR91 ATF5 KRTAP27-1 JCHAIN TTC39A SYT13 IL31 PRPH PCGF5 SAMD3 PPP2R2C SHROOM2 DDX21 METTL18 CEP70 KLHL6 CYB5R4 CLCF1 AP5B1 SERAC1 RGS16 PLCXD2 CCNA1 IFI44 TMEM41B MTTP CHST2 DCP1B STK10 SUPT20H GCNT2 TMEM167A GADD45A PELI3 HIPK2 ASB8 MITF ADPRH PTPRC TMEM9B TENT2 YOD1 TRIM6 PAXBP1 C21orf91 CRYL1 TUBG2 SNX16 MAPK11 PPFIA4 ETV3 VEGFA PPM1A ELOC USP8 ATF3 MAMSTR SH3RF2 MTMR6 STARD4 ETS1 CYTH2 FBXO30 RMI1 CNEP1R1 NUCB2 SYNE3 TRIB3 OPRM1 AK9 FBXW11 MRPS12 RAB28 IQCB1 SORBS1 MMP3 CNTN1 HOOK1 CCNT2 NANP APPL1 MEI1 DONSON PCDHB12 KITLG DENND2C JUNB DMRT2 CALCRL RGS1 SMCO3 ODF1 VPS26A RIPK2 NET1 TESMIN PSTK COL3A1 DPY19L1 PPP1R2 NCOA7 KBTBD3 HYCC1 FKBP14 PXK PRMT3 MKNK1 TANK CNBD2 ZNF300 ISCU SGK1 AIDA TRIM29 PLSCR1 RAB11FIP4 S100A4 COBLL1 RAB33A TRPC6 TSPAN12 FGFR2 ALS2 GPAT2 NAP1L5 NARS1 PNISR ETV7 PTPN22 NOCT NR2E1 THAP5 TMEM88 BCHE THAP6 B3GLCT DAZAP2 MCC SH2B3 NSG2 OXR1 KATNAL1 ARMH4 ARHGAP28 PLAU C19orf12 SMAD1 HECW2 SPOCK2 PPP6R3 TMEM68 GBP1 CLN5 NPR1 CYP19A1 TMEM144 ZBBX DOLPP1 NSL1 NGDN UBLCP1 ASZ1 FAT1 AMN1 CDKN2C CDKN2B SPRY4 C3orf70 GRB14 KYNU CRNKL1 SLAIN2 WASHC4 SLC45A2 MUC4 ZNF471 ALOX5AP FLI1 ETNPPL GABRA3 ENTPD7 AJUBA NFYA ZBTB21 LTN1 RPL22L1 AGBL2 NOTCH3 ZNHIT6 MUSK RMND1 POLK EAF2 ANO4 TFDP2 RBM11 EDDM3B ARHGAP18 LDB2 GCH1 MAOB PARG SEMA4D C7orf57 ECSCR BORCS7 SEMA3A KRT2 LPAR4 TUBE1 COQ10B TRIM9 WDFY3 LAPTM4A ZNF791 UCHL5 FIBP ABCA12 ROBO1 SLC2A1 GOT1 AP5S1 TNFSF10 DNAJC27 EGR1 CCN1 PHOX2A ZBTB18 GSE1 RPA4 ALOX15B ST6GALNAC5 DFFB SAMSN1 NTRK2 USP16 EXOC5 KIF21B DUSP16 POTEC E2F2 TARS3 DYRK3 SPATA7 BCL2L13 ANKRD13C ATP2B2 ZMYM6 SLC35D4 METRNL PDCL3 IL10 GNG4 MROH7 TPMT TCEA1 CST8 FERMT2 ARL4C CDH11 YPEL2 PIK3R3 TMPRSS13 TSC22D2 SLC5A5 HERPUD1 DNAJC6 CEBPB TESK2 ELOVL7 PIM1 AHI1 SH3RF1 SPP1 NIPA1 TTF2 STEAP1 AGMAT CFAP43 IL7R ATP7B ARL5B SURF4 AP5M1 AHR CAPN7 XAF1 CDC23 ITGB3 SLC12A1 FRMD4B PROX1 EPB41L5 CASP7 MYO10 STAM LPIN2 VPS37A IRGQ RAP1B ARCN1 PYROXD1 CXCR2 MCL1 DDX10 CLIC2 SOX6 KLHL4 PDCD1LG2 PMP22 POPDC2 SEMA3C REPS2 COL4A4 SP140L ESF1 ADAMDEC1 RNF144A DIO1 PIK3C2A USP42 APC2 MYSM1 SCN5A MGAT4A BCL6 ZFAND4 DUSP5 CYP2E1 PECAM1 GCLM PHLDA1 CDKN1A ABHD5 ELF5 CDC42SE1 GTPBP2 FCRLB FOXP2 TEX19 CXCL2 ZC3H13 CTNNA2 ST3GAL5 ERP44 PRLR WDFY1 CEACAM5 NOX4 SP100 TIGD3 MR1 OR4K5 FAM221B ANKRD50 PLAUR JMY ERBB3 FLACC1 SLC35D1 PRAMEF12 TMEM267 CDH1 SERPINE2 NGLY1 H2BC12 LAMB3 SLC4A9 RLN1 CCPG1 RNF4 NRBF2 CCDC126 JUN CCN6 FBXO3 OR10Q1 TUT7 SELL ESRRG UEVLD GNPTAB OR4F15 TBC1D15 RFK PDCL2 PLXNA4 ING3 WEE2 SNRPG LILRA2 PTPRH PPP1R3G PMAIP1 PPP2R1B ABCG1 CDC20B BHLHE22 DDX31 TMEM161B FBXO27 GALNT3 IFT70A UNC5D NAT1 ELMOD2 BMF DDX25 CDK14 MFN1 DDX59 PAFAH1B2 UGDH BBS7 GALNTL6 CTBS COPS2 PGM2L1 SIRT1 TSHR ADRB2 PICALM STC1 TAF1B DSG2 MEST ILDR1 CACUL1 SLC22A24 SLC6A15 STRBP GADD45B CPT1C DBF4 TAPT1 TP53INP2 UST DCUN1D4 TADA1 HSPA5 KLK3 GEM GLRX SWAP70 DNAJC12 L3MBTL3 PLA2G4C GFAP KCNG4 MAMDC2 MSRB3 RPRD1A HNRNPLL HYAL1 GDPD1 OASL RHOBTB1 WBP4 CFAP47 KIF2A CORO6 GTF2IRD2B LAMA2 PLCB2 RLN2 GOLGA3 MXD1 C1D PIP TBC1D10A JAZF1 SOWAHA MYADM TUBD1 CSAD RIC1 PELI1 SEMA3E LNP1 PPP1R15B CLASP2 LYRM7 SLC26A4 PIM2 ELK1 OR52K2 BEST1 GOLM2 APOL3 FYRD1 NEURL3 CYP2C9 GEMIN2 DUSP2 ACAP2 ARF4 CD163 RASL10B NKAPD1 SCP2D1 SPTBN1 CLEC2D HEYL DLC1 RDH10 DNAI2 SLC41A2 BCAR3 ERN1 HNRNPC ZBTB14 RALGAPB GMFG RFX3 ADAMTS9 RFESD MPZL3 ATP11B IL20RB ENPP2 SLC25A16 TRMT1L IL33R ZNF365 FAM234B FCGR2B RAMP1 LYRM1 KIAA0232 ZNF562 CCL20 C6orf58 MNMIP1 HOXA1 LCA5 DOP1A TNF SAT1 NUB1 GFPT1 SVIL IMPA1 RFXAP CAPZA2 SERPINB2 PLA1A TEX15 MRPS10 OR6A2 SMC2 ARX RAB33B HIF3A ASAP1 ATXN7L1 SSC4D RALA CIDEC ETV1 TTC39B SNX24 GOLT1B RBM48 KRT76 CNST CDKL3 SEPHS1 BCAP29 EIF5A2 ZNF35 LOXL4 B4GALNT4 GPR6 SH3TC2 SHC4 YLPM1 TIAM1 ANXA1 SERPINB10 DNAJB4 RIPOR2 CDC37L1 RCHY1 SNX21 BCL10 FAM228B FGFBP1 UTP11 KLHL7 THAP9 PPIL2 CHAC1 BTN2A1 IDS SGTB MARCO MISO1 CD55 USP45 PSG4 MS4A6E
Column: leu2017275x2.xlsx-Table_S11b-Unnamed_5
Caption: Click here for additional data file

Paper: PMC5737877
